Paper: PMC12630522
Source: Rummagene, which extracts columns of genes from supplementary tables. Genes are given as human symbols even where the study used another organism, and not in the table's order.

Column: 18_2025_5936_MOESM3_ESM.xlsx-clinvar_results-Gene
Genes (357): AARS1, ABCA1, ACOX1, ACTA2, ACTG1, ACVR2B, ADAM9, ADGRG1, ADNP, ALDH3A2, ALDH6A1, ALG1, ANKLE1, ANKRD1, ANTXR2, AP3B1, AP4E1, APC, APOA5, APP, ARFGEF2, ARHGDIA, ARL6IP1, ASAH1, ATP1A2, ATP6V0A2, ATP9A, B4GALNT3, BAG3, BCKDHB, BMP1, BMPR2, BOLA3, BSDC1, C12orf43, C19orf12, CANT1, CASP10, CBL, CBX2, CD2AP, CD46, CD81, CDC73, CDCA7L, CDH1, CDHR1, CDKN1B, CDON, CERS1, CFL2, CHD7, CHMP2B, CHRNA2, CHST3, CHST6, CISD3, CNNM2, CNOT1, CNTNAP2, COG5, COL1A1, COL3A1, COL5A1, COL5A2, COL6A1, COL6A2, COL9A2, COMT, COQ9, COX10, COX20, CRTAP, CRX, CSNK1G1, CTNNA1, CTNS, CYB561, CYLD, CYP1B1, CYP4F22, DAAM2, DBH, DBT, DCN, DDOST, DFFA, DHCR24, DHCR7, DICER1, DNAJC5, DOCK8, DPH1, DSG2, DYNC2LI1, EDN2, EFHC1, EIF2AK1, EMCN, ENG, EPN1, ERCC1, ERCC2, ERCC3, ESPL1, ETV3, EVC, FAM180B, FAM20C, FANCA, FANCC, FANCF, FGFR1, FHL2, FLCN, FMNL3, FNDC5, FREM2, FTL, FUS, FYCO1, FZD4, GALNS, GALNT3, GAMT, GCK, GDAP1, GFPT1, GJA1, GLIS2, GLUL, GNS, GP1BB, GP6, GRN, HNF1B, HPS1, HSD17B4, HSPB8, HSPG2, IGF1, IGSF6, IL10RA, IL17RA, IMPDH1, INF2, INSR, IRAK4, JAK2, JMJD8, KAT6B, KIAA1614, KIAA1958, KIF1A, KLHL3, KRAS, KRIT1, KRT5, LCORL, LDLRAD2, LDLRAP1, LEMD3, LHX3, LMBR1, LMX1B, LOXL3, LRRC14, LRRC41, MAFB, MAN1B1, MAX, MCFD2, MCPH1, MDH2, MED13L, MED29, MET, MFN2, MFRP, MGAT5, MGLL, MGP, MICB, MMAB, MMACHC, MMP2, MRE11, MRPL18, MRPS21, MRPS25, MTMR2, MTR, MYEF2, MYH9, MYL2, NBEAL2, NDE1, NDUFA10, NDUFAF4, NDUFS5, NECTIN1, NF2, NIPA1, NODAL, NOL9, NOTCH3, NPM1, NRAS, NUBP1, NUBPL, NUCLEOLIN, OCIAD1, OPA3, PANK3, PARS2, PAX2, PAX8, PCBD1, PDGFRA, PDHA1, PDSS1, PHKG2, PICK1, PIK3CA, PIKFYVE, PINK1, PIP5K1C, PKP1, PLA2G6, PLCB4, PMM2, PMP2, PNKD, PNP, POLD1, POR, POU2F1, PPP1R14C, PPP6R1, PREPL, PRPF31, PRPH2, PRXL2B, PSEN1, PTEN, PTGFRN, PXDN, PYURF, QDPR, RAB18, RAB23, RAB7A, RNASEH2C, ROBO4, RPS28, RYR2, SAMD11, SARM1, SCAMP2, SCARB1, SCN2A, SCO1, SDHAF2, SEC63, SERPINE1, SESN2, SETX, SGCB, SH3BP2, SH3PXD2B, SH3TC2, SHH, SIK2, SLC11A2, SLC16A9, SLC1A1, SLC26A2, SLC2A1, SLC3A1, SLC4A1, SLC4A4, SMAD3, SMAD4, SMAD6, SMARCA2, SMPD1, SNAP25, SNX22, SOX11, SOX4, SPAST, SPG21, SPOUT1, SPPL3, SPRED1, SPTLC1, SQSTM1, STAT3, STK11, STX16, SUFU, SUMF1, SYNE2, TACSTD2, TAGLN2, TAX1BP3, TBL3, TBX19, TBX3, TGFBR1, TGFBR2, TIMM13, TIMP3, TINF2, TK2, TMC1, TMEM120B, TMEM127, TMEM168, TMEM237, TNFRSF11B, TOR1A, TPO, TPP1, TRAF1, TRAF2, TRIM10, TRIP10, TRIP11, TSC1, TXNL1, UBR1, UEVLD, UMPS, UNG, USP14, USP46, VANGL1, VAPB, VAV3, VCL, VDR, VHL, VLDLR, VPS35, VSX2, WDR35, WFS1, XDH, XIAP, XPNPEP3, XRCC2, ZBTB8A, ZC3H14, ZDHHC8, ZNF333, ZNF442
